Paper: PMC10190057
Source: Rummagene, which extracts columns of genes from supplementary tables. Genes are given as human symbols even where the study used another organism, and not in the table's order.

Column: 12886_2023_2968_MOESM1_ESM.docx-0-ABCA4
Caption: region and its flanking region of the gene using the NovaSeq system (Illumina, USA) (**Supplementary Table**)  Additional file 1
Genes (24): AIPL1 CDH3 MVK NRL CLN3 CRB1 KCNV2 CFAP410 PCDH15 RGR BBS10 RP9 GUCY2D PEX7 IFT81 LZTFL1 EFEMP1 TOPORS RAB28 GNAT2 WFS1 TUBGCP4 POMGNT1 SLC24A1

Column: 12886_2023_2968_MOESM1_ESM.docx-0-ABCC6
Caption: region and its flanking region of the gene using the NovaSeq system (Illumina, USA) (**Supplementary Table**)  Additional file 1
Genes (24): ZNF408 PCYT1A MAK CLRN1 SLC25A46 TREX1 MYO7A RGS9 IMPDH1 HARS1 PGK1 RAX2 BBS12 ALMS1 GNB3 CRX CDHR1 ELOVL1 TUBGCP6 NYX RPE65 EMC1 PCARE PRCD

Column: 12886_2023_2968_MOESM1_ESM.docx-0-ABHD12
Caption: region and its flanking region of the gene using the NovaSeq system (Illumina, USA) (**Supplementary Table**)  Additional file 1
Genes (24): CSPP1 KIAA1549 PDE6A CEP164 GNPTG HGSNAT IMPG1 CNGA1 NDP PROM1 RB1 RPGR CFAP418 ZNF423 MAPKAPK3 ARHGEF18 BBS2 RGS9BP ESPN SLC7A14 OAT PHYH TULP1 TRIM32

Column: 12886_2023_2968_MOESM1_ESM.docx-0-ACO2
Caption: region and its flanking region of the gene using the NovaSeq system (Illumina, USA) (**Supplementary Table**)  Additional file 1
Genes (24): NEK2 SNRNP200 ZNF513 MERTK RPGRIP1 RBP3 KIF11 PRPF3 HK1 CNGA3 PDE6B TRNT1 RHO ARL2BP PITPNM3 CA4 UNC119 EYS OFD1 IMPG2 CEP250 CTNNA1 BBS4 ADGRA3

Column: 12886_2023_2968_MOESM1_ESM.docx-0-ADAM9
Caption: region and its flanking region of the gene using the NovaSeq system (Illumina, USA) (**Supplementary Table**)  Additional file 1
Genes (23): RBP4 CNGB1 CYP4V2 HMCN1 MFN2 TRPM1 FAM161A CABP4 KLHL7 GPR179 BBS5 NEUROD1 PDE6C INPP5E RPGRIP1L PLA2G5 OPA3 RIMS1 SPATA7 PRPF31 ARL3 CEP290 USH1C

Column: 12886_2023_2968_MOESM1_ESM.docx-0-ADAMTS18
Caption: region and its flanking region of the gene using the NovaSeq system (Illumina, USA) (**Supplementary Table**)  Additional file 1
Genes (23): OPN1LW TSPAN12 BBS7 PDE6G RD3 KIZ ARL6 INVS CACNA1F WHRN LAMA1 HMX1 CERKL NMNAT1 MFRP CNGB3 RS1 SPP2 PRPF4 RLBP1 FLVCR1 USH1G ADGRV1

Column: 12886_2023_2968_MOESM1_ESM.docx-0-ADIPOR1
Caption: region and its flanking region of the gene using the NovaSeq system (Illumina, USA) (**Supplementary Table**)  Additional file 1
Genes (23): CNNM4 PLK4 NPHP1 LCA5 PRPF6 ATF6 TTC8 IDH3B SAG BBS9 TEAD1 CACNA2D4 PDE6H ROM1 MFSD8 OPN1MW IQCB1 GRK1 RDH11 USH2A CFH FSCN2 DHDDS

Column: 12886_2023_2968_MOESM1_ESM.docx-0-AGBL5
Caption: region and its flanking region of the gene using the NovaSeq system (Illumina, USA) (**Supplementary Table**)  Additional file 1
Genes (23): SAMD11 TTLL5 RDH12 RP1 FZD4 PNPLA6 CAPN5 DHX38 NPHP3 GRM6 BEST1 OTX2 MKKS PRPF8 PDZD7 TIMP3 ITM2B LRAT IFT140 CHM VCAN COL11A1 ATXN7

Column: 12886_2023_2968_MOESM1_ESM.docx-0-AHI1
Caption: region and its flanking region of the gene using the NovaSeq system (Illumina, USA) (**Supplementary Table**)  Additional file 1
Genes (23): COL2A1 DMD TMEM216 MTRFR IFT172 BBIP1 TTPA RP1L1 CC2D2A JAG1 PANK2 LRIT3 PEX1 RDH5 GDF6 GUCA1A WDPCP POC1B CIB2 SDCCAG8 PRPH2 MKS1 NPHP4

Column: 12886_2023_2968_MOESM1_ESM.docx-0-AHR
Caption: region and its flanking region of the gene using the NovaSeq system (Illumina, USA) (**Supplementary Table**)  Additional file 1
Genes (23): WDR19 CDH23 DRAM2 POC5 TUB MTTP LRP5 REEP6 C1QTNF5 PRPS1 COL9A1 IFT27 RP2 CLCC1 GNAT1 GUCA1B BBS1 KCNJ13 SEMA4A TMEM237 PAX2 PEX2 NR2E3
